Paper: PMC8690928 (part 3 of 7)
Source: Rummagene, which extracts columns of genes from supplementary tables. Genes are given as human symbols even where the study used another organism, and not in the table's order.

Column: thnov12p0459s4.xlsx-Sheet1-Unnamed_38
Caption: Supplementary dataset 2  Click here for additional data file
Genes (2006): ELP4, GXYLT2, FMNL2, PLA2G3, PACC1, PREPL, PAM, ADGRV1, CHN1, CD99L2, FAM120B, HSF2, IL33R, MEI4, PALM2AKAP2, NALCN, SNX30, EIF4ENIF1, PDE6D, AGL, SLC25A13, TMCO4, ZFYVE28, ASTN2, PRKCZ, TCF4, DKK2, YLPM1, HIVEP3, DMRT1, RNF126, ADAM7, MYO5B, CNTNAP5, FANK1, PDGFC, RAB7A, SLITRK3, ARL15, MAPKAPK3, WDR43, YBEY, FETUB, MAPRE2, COL6A2, ALOX5AP, LIMK2, SLC35F3, SKI, PHF3, DDX55, CDC20B, TARM1, HS6ST3, TNNT1, TMEM232, TPTE, CARD8, SYNDIG1, ADD2, MYO3B, BLOC1S2, TGM3, PEPD, MPDZ, ARHGAP40, FBXL7, CHODL, HOATZ, RGPD4, SLC6A15, ACOT11, ATAD3A, CYP4B1, SVIL, MAP2K4, CAMSAP3, GRM3, PPP1R2B, ADGRE3, UBE2O, HS3ST3B1, DLX4, RNF8, BTRC, ADGRG7, CDH4, ZFHX4, TRAPPC8, RHPN2, FAM107B, MTCH2, NDST3, CNOT6, CHCHD6, GASK1A, CELSR1, GRID1, PBRM1, PPP6C, RRAS2, CFHR2, CABIN1, TRPM6, QTGAL, CSRNP3, RAD21L1, DDX43, ENTREP2, BNC2, CDH7, GPHN, DOCK4, ATP6V0A4, PRKCH, GABRB2, ITGBL1, CHCHD3, SLC25A21, SVOP, GABRA1, JAK3, GPR173, TIMP2, SPNS2, LPA, KCNH7, USP36, FBXW11, ZNF735, CLEC18A, CDON, AFF3, OLFML2A, TNPO3, SCRN1, CSMD1, ADGRL2, TUSC3, TMEM151A, CNTN5, APBB1IP, FREM2, RALYL, DPP4, NBEA, FGF14, PDCD6, SUCLA2, SYN3, SPEN, SLC2A9, SGCD, IDO2, PAX3, ST6GALNAC5, CCDC146, NLGN1, PRSS57, ST6GALNAC3, C1orf21, IQCK, FOXK2, RNF212B, SCG5, KCNH8, TGIF1, CEP170, INVS, GMEB2, PHLDB2, IMMP2L, ATL3, FAM153A, MST1, CCSER1, COL4A2, LINGO2, ARSF, ARHGEF10L, C14orf39, FCF1, PAK3, SPOCK3, ZDHHC3, CDYL2, PHACTR3, ROBO2, PAPPA2, CTNNA1, MME, NEK6, REDIC1, MECP2, PARP8, NECAB1, FMO3, RBM19, MYOM3, FBXL18, CCDC68, HSF2BP, TSPAN11, DNAH14, ARK2N, ARPP21, ZNF75D, LSS, CXCL13, KLHL13, JADE1, GLCCI1, ZDHHC14, ABCA2, FAM78A, ERC2, IGSF22, RECK, PPHLN1, GRIN2B, DCHS2, AIRE, SUSD5, SRL, MEGF6, SLC9A3, TKT, SRD5A1, EIF3A, MAMLD1, PRKCA, LRG1, CAMK2A, PHF8, TSKS, NKAIN2, THNSL2, MPPED1, PRICKLE1, GLE1, RNFT2, RASSF4, ECT2, MAGI3, HCN2, ADK, ATRNL1, COG7, ENPP2, ZNF385B, ESR1, OTUD7A, FBN2, CHST9, CEP63, RGPD3, ASH1L, GAD2, KATNA1, CCDC60, BAZ1A, SHISA9, CCDC7, COP1, TSPAN14, ZNF423, PEMT, ZNF609, PTPRN2, RGS19, ALDH1A2, EHHADH, GRK5, CACNA2D3, FAM184B, PCSK2, RSPO3, DPY19L1, TMEM202, FLT1, KHDRBS2, HTRA4, LCOR, FAM221A, KLHL28, CDH1, UBP1, RAB29, SOX5, SMARCC1, MS4A4A, LPIN2, RGS6, CYSTM1, EML6, GALNT15, TG, PRKAR1B, PLK5, CCDC170, FBXW7, AGRN, ZNF337, GABRB1, USP13, ITPR2, CACHD1, IL1RAPL1, TSPAN7, CRIM1, CYP2S1, AKT3, UBR5, EHBP1L1, PPARGC1A, BIRC2, CNNM1, NEK1, PRKG2, ZNF407, ZFP2, AXDND1, IRAG2, HCN4, ARHGAP6, NBPF3, KDM2B, HTR2C, KLHL2, CA10, LGALS9C, IRS2, FNDC1, ZFR2, BAHCC1, TUBB2A, DDI2, ZCCHC18, MYLK, TBC1D9, DNAH17, C6, COL26A1, CPQ, SLC38A9, EDIL3, SP140, FGD5, ZNF585B, RAD51B, SLC27A6, COX7B2, KCNQ1, FSHR, FER1L6, CGNL1, RTN1, EPHA3, PCDH9, CNTNAP3B, FSIP1, ADAP1, MAP4K4, ASXL2, CYP4Z1, KRT40, OCA2, BCAS3, VHL, NFATC1, HAVCR1, SPOCK1, RIMS1, ECHDC1, RNF145, NOSIP, PHACTR4, PLEKHG1, MRTFA, SFRP1, CNBD2, CRTAC1, RPS6KA3, CELA3A, GLI1, ARSH, PSPC1, MSH3, EVI5, CIDEC, ANO4, TNFRSF11A, ARHGEF10, TMEM266, SPAG9, IGSF11, DISP1, PRKD1, DIP2B, GSTCD, MED13L, PAX4, TOX2, SERPINA12, CFD, NEBL, ZDHHC11, SLC2A3, BEND4, CACNA1F, CACNA1C, TBC1D1, SLCO5A1, SSH2, NAA11, HELLS, RARB, TBXAS1, PPP1R16B, CATSPERB, MYT1L, SPA17, GRIK3, BTD, LRBA, LPP, IREB2, GLRA3, DEPDC1B, EPHA7, LRRC34, STK4, HHAT, CADPS, GOSR1, FAM184A, EPG5, ZNF277, COL11A1, CTNNBIP1, ADAMTS17, SLCO2A1, CARD14, CFAP77, RPSA2, COL24A1, FER, KAZN, NKAIN3, ESPN, PCDH11Y, IL12RB2, USH2A, DNAJB8, UBE2D3, GABRA5, RRP7A, RNF157, EPB41L3, PEBP4, ST3GAL6, BMPER, SCN3A, RS1, IWS1, SEZ6L, OBSCN, ITGA11, TCEAL1, GAL3ST2, TASOR2, TBC1D32, ROR1, GGTA1, SLC8A1, PARN, FSD1L, GLUD1, KCNH2, LGALS9, SORCS2, HRH2, ZPBP, BTBD8, UBXN7, CPNE5, POFUT3, TMTC1, SUPT3H, TBX18, ZNF557, HDAC9, KCNH5, ARHGAP20, SGCZ, SND1, TFPT, AGBL4, GRIP1, NOL3, SLC5A8, PKD1L2, TBC1D14, PDE1A, CCDC127, KCNK9, LMTK3, UNC5D, HCN3, TECR, TRPV2, MAN2C1, TSPAN5, EPHA4, ACSF3, CEP70, HGF, MAP2K5, C16orf96, CPS1, ELF1, STAU2, AFAP1, TGFB1, ADGRF4, DYM, ATCAY, CSF2RA, KIAA0825, SNAP29, VIRMA, RNGTT, PPM1K, PPIL3, ELAVL2, ERC1, OSBPL6, IMPG1, PRRX1, SLCO1B1, SHANK3, SERINC1, C5orf63, FIGN, SMARCA1, CACNA2D4, ALDH1A3, RAPGEF6, PRDM6, PPP1R14C, UIMC1, CAMK1D, SEMA3C, HENMT1, CFAP20DC, TCF12, MAP7, SLC34A2, JPH2, PKD1, FBXO47, SLC3A2, ANGPT4, FGF10, PPP2R3A, CDH9, ENG, SEL1L2, MAST2, DNAH5, TRIM24, CMTM8, HECW1, PDCD10, ZNF679, SLCO6A1, EIF3H, GRK3, CIB4, RASGRF2, PACRG, GRM5, DLK1, PIWIL2, SH3BGRL, TPTE2, RBM26, PRMT9, DENND1A, ERBIN, CSMD3, FAM222B, EPB41L4B, TNK2, VSIG10L, MAST1, NRG3, PAN3, TIMD4, INO80D, LRP6, JMJD6, SNX29, NUP58, KCNT2, AAK1, LSAMP, TBX15, LRRC4C, ANKRD11, NOX4, GRIK2, SLC16A5, ZNF564, LRFN5, DEPDC5, ALPK1, NRG1, PDE4D, DACH2, PXK, ATP11C, PRDM9, POM121, CDK6, COL4A4, PPP1R13B, EXOC6B, CAMSAP2, TGFBR2, CDK11B, BTNL8, KALRN, RBKS, GAS7, HECTD1, SLC2A5, TMPRSS15, PPFIBP1, TMTC2, GRAMD1C, ATP8A2, CCDC171, SHC4, PTPRR, CRK, ATP9B, SETBP1, EYS, SCML2, EXOC4, MDN1, SLC35E1, CFTR, NACAD, DLG2, SGMS1, ITIH6, LRRC7, SLC44A5, RASGEF1B, GPD1L, TRIM2, NPY5R, PDE7B, CHN2, PDIK1L, PITX2, GMDS, PSG2, GALNT18, PPP2R2B, ZMYM3, STAG1, PCDH11X, MRNIP, ANTXR2, RNF128, IL27RA, ARFGAP3, ZMAT4, RUNDC3B, NEDD4L, RGS20, MYO1B, EGFR, EFCAB5, RSPH6A, CLCN7, ZBTB17, UNC79, FRYL, NFAM1, FAT3, PCSK5, PPP1R1C, SPEG, KIR2DS4, HECW2, SEMA3E, TBCD, HTR2A, DGKI, WASHC2C, GNA14, PUDP, AKIRIN1, SEMA3A, MAP4, SV2B, TEC, TLL1, NEO1, INPP5F, SYNE1, CLEC2L, ZRANB3, FANCA, RALGAPA2, CALB2, KCNE1, IFI6, ACSM6, UBE2G1, MGA, MACROD2, GREM2, PHAF1, RAB19, KCNIP4, SMC1B, RXRG, PHACTR2, GPC3, WDR87, GTF3C5, NCK2, RBMS2, TBL1Y, PRKN, CPNE4, TBC1D22A, TUBGCP4, PPP4R3A, KATNIP, LAMA5, MAP3K20, ABCA13, SCAPER, TLN2, CDH18, ABCA5, ACSBG1, ELMO1, SLC71A2, SIPA1L3, EAF2, TCAF1, GMPR, LIN52, AIG1, LURAP1L, SLMAP, SYT1, C1orf87, SRD5A2, TMEM163, ZNF329, PRIM2, ACTR3B, EEPD1, HYDIN, KIF5C, APOA5, PCDHA10, NOL4, RBFOX1, CDH8, RELN, WIPF3, CCDC93, CALHM1, FBN1, SYT14, VPS35L, ATRX, DTX2, ZBTB42, PARD3B, ICAM2, SYNRG, HS3ST4, MTHFD1L, SAMD12, MGAT1, PAX5, PDE11A, TRDN, NTRK1, LTBP1, HPSE2, PPP1CB, IGF2BP3, OR9Q1, DAB1, RUFY1, ASTN1, PARP15, NUP210L, DNAH11, CLSTN2, DLGAP3, CAPN14, BTAF1, HRH1, DUOX2, SCGN, SLC30A8, KLHL1, TIAM1, CPLANE1, CCDC73, TLK2, ATP11A, HDX, CACNG3, FGF17, TECPR1, CLIC4, SLC41A2, CFAP52, ADGRG4, GTF2F2, FZD9, VTI1B, CDH11, GHR, TENT5D, NPC1, TSHR, IRF4, SLC39A12, ADAMTS13, SWI5, GRIN2A, MTNR1A, BCAR3, EPHB1, NLRP13, RXFP1, CCDC74B, NR1H4, MMP16, CCDC38, ZNF487, ZNF667, ZNG1F, GTF2H5, SEMA6D, ARL8A, TLR2, R3HCC1L, FDFT1, ARSG, USP37, CSNK1E, USP22, F13A1, VWA8, GMCL1, STAC, DRG2, SIM1, PGM5, STIL, B4GALNT3, WDR64, SLC23A2, NYAP2, CYSLTR1, SAMD4A, LFNG, DCAF6, PLCG2, PAX7, ARHGAP12, CS, PPP2R5C, TSPO, LRRIQ1, ABCB1, PLXDC1, FAM194C, PLCB1, GNG7, ELAPOR2, SLC25A45, WDR37, LMF1, NTRK2, CDIN1, MAPK10, PTPRK, GALK2, UGP2, MAN1A2, LAMB1, ACLY, TEAD1, CHKA, NTRK3, POU2AF1, DNAI1, PTPRT, PTEN, GPR37L1, KCNK10, RAB20, TMC2, VDAC1, ADARB2, CACNG6, ADCY5, SV2C, SLC14A2, IDO1, MAGT1, MAPK8IP3, RBM23, GBP7, MIPOL1, TESC, KIF25, ESRRG, C1orf159, PRKG1, ZNF48, CDKAL1, AK5, PANK4, SPDYE3, PTGIS, TMPRSS9, RIMS2, FUT8, CSMD2, CBX3, STK24, CNTN1, PRCP, CAMK2D, ATG10, SRRM4, KIF6, NEDD9, HS3ST2, SLC44A3, TMEM108, PER2, ASIC2, UQCC1, MYH13, SYT6, VAPB, ZNF479, PCNX1, KICS2, NKTR, CYP39A1, ZNF676, IL22RA1, PPP1R12A, TTC28, ZCCHC4, LYPLA1, MGLL, SH3RF3, CHAF1A, DRC12, CACNA1B, MYO5C, ZNF831, SLC25A41, TTC34, PGLYRP4, MYO18B, THSD7B, TAF15, KIAA1755, PPARG, ATP6V0D2, DLGAP2, JAM2, RNF144B, MSRA, NUGGC, DRC11, PRPSAP1, XKR9, LACTB, INTS4, CGB8, FAM234B, KIF16B, MYPN, ALPG, STXBP4, PIK3R6, DENND4A, SANBR, KCNQ2, MBTPS1, GRIA2, LBP, SNTG2, MCF2L, VWF, ELAVL3, MAD1L1, ASMTL, VPS8, ANKRD36, PIAS2, MRAP, NOX3, PPP1R9A, E2F3, SLC15A1, RRM1, CTNNBL1, ARV1, MON2, NALF1, ANKS1A, TACR3, RASA3, GRIA1, GDA, GGH, NUCB2, CUX2, EIF2AK1, KMT2C, VIT, PADI3, DENND5B, KIAA1958, PCCB, BMP2K, ATE1, GABPB1, DZIP3, ACYP2, INSL4, LMBR1, BICD1, RASSF9, DDN, KDM4B, TAFA2, KAT6A, TAF3, TAF4, SPATA6, NAV3, C12orf42, COMMD10, PCBP3, WDR20, GNAL, CFHR4, KLHL6, S100Z, SGCG, MAP7D2, ITGA9, STK10, SYN2, MX2, LCORL, GPR176, CD163, FRMPD4, LCK, RBM11, AJAP1, BUB1B, SMYD3, MGMT, PLP1, GAS2L3, ABCB5, ZNF367, TCAIM, ADAMTS2, KLK15, GABRR1, HCK, SH3D19, ANKRD30BL, SOX6, CREB5, ZC2HC1A, ULK4, NBPF8, MAGI1, PPP2R2C, NECAP1, OSBPL1A, CORO2A, ABCG1, DMD, NLRP5, LGSN, FAM13A, SCUBE2, WWOX, MAP2K3, MBD5, TMEM117, PAPPA, NUAK1, ARHGAP21, CASS4, ARHGEF4, RERE, FMR1NB, ZNF705B, SERPINE2, RANBP17, LAMA1, HIBCH, COPS8, ZZZ3, VAV1, CADM2, FHIP1A, GNAO1, EMC2, FXYD4, INSR, ARNT, GGCT, IRF8, LRP2, TAF1B, CCSER2, GRM8, TMEM200A, POTEG, SULF1, PRKCE, RRP1, BCLAF3, TMEM242, RYR2, LARGE1, PTGER3, RGPD1, EXT1, RCN2, C22orf39, A1CF, KCTD8, PALS1, SNAP91, AGMO, TACC2, TCAF2, FOXK1, DRC8, NLGN4X, PIGL, TAF8, RETSAT, CDK14, BMP8A, SERINC5, PIAS1, CDC27, TGFBR3, KCNT1, IPO11, SPTLC3, EML4, DNAH7, TENM3, HTR3E, WNK2, VPS13B, LMAN2, APLF, GALNT10, CFAP69, MYRIP, MAG, APBB2, PMM2, GGT1, NCALD, FCHSD2, ASAP2, ELOVL7, BRINP1, PPP3CA, UQCR10, CD200, DOCK5, ABCB7, ZNF607, NUP35, CABLES2, FSTL5, DPP6, A2M, CTTNBP2, CDADC1, GRM7, NOA1, ZMYND12, RGS5, SHISAL1, FAM47C, HTR1F, ANKS1B, ANKFY1, EHBP1, USP30, STRIP1, BTC, CDC14A, MET, SVEP1, GALNTL5, LCP1, GPLD1, KRTAP10-7, CDH13, FMN2, ZNF618, MSH4, NIPA1, CNTN3, TMEM67, PKHD1, KCNC2, CACNB2, TEX14, SMAD9, LHFPL6, HTATIP2, TIMM9, GRIP2, GFRA1, PGAP1, CDH16, NCKAP1L, UNC13C, ZNF425, CNGA3, TBC1D12, CTNNA3, EPB41, SLC13A3, UVRAG, ROCK1, GALNT13, SKAP2, EFCAB3, VIPR2, SGPP2, DIAPH2, GBA3, EIF4G3, ROCK2, INTS3, ZNF43, SUGCT, LNX1, ARHGAP30, ZNF573, INPP4B, FAM81B, SPANXN4, TMED8, ANKRD27, TCF24, PLA2R1, CCDC141, UPP2, PHACTR1, RGS7, PRKAR2A, GNB1, NPHP4, PCDH15, DNM3, LHX3, ADAM18, NETO1, DSG1, ZNF827, MTUS2, FBXL19, AKAP13, ADGRB3, PIGU, GLIS1, DSCAML1, SLC9C1, RASSF3, ZFAND3, GADL1, RBFOX3, GHRH, GLG1, CNTN4, SYT9, PPP3R2, C21orf91, PKD2L2, AQR, DTNA, PALLD, AOC1, SAXO1, ZNG1A, NELL1, ITPRID1, PAK1, MAN1A1, VARS1, ADGRA2, ABRAXAS2, KIF26B, MIER2, GPC5, C11orf65, TPSB2, LHFPL3, CACNA1D, PRKCG, ASIC5, DNAH6, ZNF276, SLC16A3, CHM, SUPT20HL2, RFK, SH3KBP1, RBM39, ARHGEF3, AGBL1, PDE1C, NIPAL2, DTL, CCDC126, EMCN, PHTF1, SLC9A9, SPEF2, C6orf89, RRM2, BAZ2B, TUT7, TSTD2, BRD4, TADA2A, CNTNAP3, TENM4, KCNB2, JARID2, KCNH1, THRB, FBXL13, CATSPERE, STK3, POTEJ, CAPN13, PDCD11, FAR2, MLIP, LLPH, CBLB, ATP10B, CDH12, PRKCB, TEX10, HS3ST5, ANK2, C8orf34, FBXW10, SLIT3, TPO, GPR156, TEX11, FSIP2, GREB1L, AGPAT4, HACE1, KCNMA1, RAI2, ATXN2, PLEKHM3, SH3TC1, BOC, SNTG1, NAA25, VAV2, KHDRBS3, LEPR, TACR1, PTP4A2, IP6K3, LPIN1, CAMK2B, DYNC1I1, SLC39A7, PSMC1, CYP7B1, CAMKMT, TATDN3, PTPRD, TAFA1, KIAA1217, EDA, GALNT17, RNF217, SAMD9, GIT2, KSR2, ULK2, GAP43, AFG2A, CACNA2D1, AK4, EPOR, GNE, KLKB1, NUB1, TAFA4, PRPSAP2, SLC16A14, EFEMP1, LYPD6B, GCC2, TINAG, TMPRSS11F, ASMT, ANKRD44, ADGRB1, LOXL2, COBLL1, GNS, CELF4, UBE3C, ALDH3B1, PLXDC2, ITSN1, RCBTB2, FHIT, DOK4, LRRC69, RERG, NSUN6, CEP192, GCSAM, ZNF536, FRMD5, ACSM2A, RHOA, GABRG3, PPP1R13L, PSG8, SUSD6, ZNF804B, IL5RA, ATXN7L1, SS18, TEKT1, PEAK1, ARB2A, PAQR5, TUBA3C, EPS15L1, SACK1B, EIF2AK4, GLT1D1, GBF1, CNOT10, CALCRL, MED15, CEP112, GLP2R, JAK1, ZFYVE1, PLGRKT, ALMS1, ZNF804A, SLC49A4, CCDC85A, TNIK, ERG, ATP10D, DDX11, POLR3B, UGT2A3, SPAG17, EBF1, EPHA6, SMCHD1, NR6A1, CDH19, FBXL4, KCND2, SPP2, PCDHB2, CAMTA1, SMOC2, CPEB3, RALY, TSPY4, GALNT9, NAALAD2, OTOP1, TMEM255A, MIGA1, NUP155, COLEC12, LRP1B, ACACA, SHANK2, GLIS3, MCCC1, ABCC4, SCN11A, DTD1, MYO10, DOK6, QSOX2, GDPD4, GTF2IRD1, SLC39A14, PCSK6, ARHGAP44, ANO6, PPTC7, NCOR2, FAM170A, PLD5, TACR2, TOM1L2, SYT10, COMMD1, SDK1, PGA5, CISD2, PCLO, CELF1, CYP3A7-CYP3A51P, BDP1, SSC5D, U2AF2, HSD17B11, GRIK5, RNF220, INTS8, DENND2D, VSTM4, SERTM1, FCGBP, IL16, ATP8B1, ADGRD1, ANKS4B, AP1S3, KDM6A, DAPK1, FARS2, ASCC1, TENM1, ARHGAP26, SLC39A9, WDHD1, PTPN4, DLGAP1, CATSPERD, NID2, TPCN2, TAOK3, ASB14, NEURL1B, ZBTB47, GALNTL6, MGARP, PLD4, PPEF1, NELL2, PDGFD, ROBO1, EGFLAM, CFAP299, SLIT2, DCC, VTCN1, IL1RAPL2, SH3GL2, HDAC4, TBKBP1, ADD3, PPFIA2, NOS1, SPAG16, RABL2A, CSTPP1, NTN4, MAGI2, PPM1H, NRXN1, MUCL3, ADCY1, MACF1, FGF12, RPH3A, HMCN1, KDM5C, CYTIP, IARS1, ENTPD4, PBX4, ECE1, TATDN2, LRCH1, MERTK, TMEM196, ISX, SCLT1, SHTN1, POF1B, PLXNA4, ENPEP, ZNF98, PLCD3, DACH1, RNF13, URB1, PAK5, RABIF, HCN1, PTPRG, MCTP2, PRR16, NEDD4, NBAS, TRERF1, NDUFAF5, SMURF1, GTSE1, PNPLA7, FKBP5, SPATA16, AGXT2, ZSWIM6, VPS13C, XYLT1, ELOVL5, F8, TNRC6A, BACH2, NUMA1, DYSF, DPP10, XRCC4, TMEM255B, PPIC, MTA3, SPMIP2, TTLL5, FOCAD, KCNK2, INPP5A, PRUNE2, ZNF232, ASRGL1, SYNCRIP, ITGB6, PKIB, ABCB4, ZCCHC7, CRNN, ALS2CL, HIBADH, CREBRF, ABCA10, IL6R, RAB3C, CLIP4, RBMS3, KCNK13, GRM4, AP4E1, PPWD1, MS4A14, KGD4, POLR3F, LRRTM4, EDNRB, AUTS2, STPG2, PJA2, SPIDR, KIF19, MYO1D, UBFD1, RYR3, NPSR1, MTUS1, KLHL32, BANK1, PTPRM, GSPT1, ADAM23, CDC42BPB, TMEM135, IL15, CLIC5, CCDC12, MEIS1, SARS2, SLC2A13, TRPC7, YPEL2, KIF1A, NLRP8, ME1, TBC1D22B, NUP107, NHSL2, PLA2G4C, ITFG1, COL5A1, GAB2, CDKL1, RETREG1, PPIP5K2, ACVR2A, PLEKHH3, CD109, LMO7, UPB1, CTNNA2, TSHZ2, SCML4, ADCY2, EGFL6, ANKRD30B, ANK1, TASOR, RGS18, PPP4R1, SGK1, SDC1, SLC4A10, ABI3BP, KCNE4, XRRA1, ADAM2, TDRP, NMU, NAALADL2, GPC6, SLC8A3, PCDH7, HOXB9, PIK3CG, CSF1R, CPEB4, STX1A, TFAP2D, SORBS1, FREM3, C4orf51, OTOGL, COPA, TRHDE, FGF13, PTPN3, CNBD1, CHP2, GRID2, BABAM2, ADH1B, CLEC4F, ZFPM1, KLHL29, PIEZO2, DGKG, CCDC91, CNPY1, LARP1B, PDXDC1, PLCXD3, NEXMIF, AARS1, PLSCR2, CIT, MGAT4C, BLTP3B, TMEM132D, PTCHD4, TBC1D19, C8orf44-SGK3, FCER2, AKAP1, ERBB4, WTAP, CDH22, EPSTI1, WWC2, DIS3L, SFMBT2, SLC6A3, INPP5B, ATP6V1G3, USP34, RAI1, FAM227B, CALN1, PKN2, CUX1, CRY2, CDRT15L2, TRPV4, TRPM3, GAREM1, NEGR1, POPDC1, USP17L4, RELB, AGO2, RHOBTB1, DNER, APOO, RPTOR, SUSD2, MDGA2, DCLK2, IQGAP2, DOCK2, EFNA5, ARHGAP10, APBA2, DCAF10, OR51B5, KPNA3, SH3TC2, ABR, RFTN1, SH3GL3, GNAI1, ASB11, SCNN1B, TP53, CNTN6, WRAP53, SELENOV, RBM43, FARP1, L1TD1, PROZ, NPEPPS, IGF1R, PLCB4, MSRB3, RIPOR3, SCFD2, MTERF1, ACSM1, TMEM156, SMIM17, VAT1L, NIPBL, IGSF3, TRPC5, OPRL1, ABHD17A, AKNA, CCDC82, ABHD3, ACOXL, WSCD2, CHLSN, TMEM71, KCNQ5, OSBPL10, CLNK, SLC35F1, ZMIZ1, MCUB, FNDC7, SEC24D, DDX46, SOS2, ATAD3B, BFSP1, SBF2, LMLN, RAB5B, RALGPS1, GRXCR1, MKNK1, FAT1, RSRC1, OLFM3, TBC1D5, RBBP8NL, B3GNT3, SCN5A, CNTNAP2, REEP1, TMEM132C, FOXP1, COL22A1, PDGFRA, RCL1, ADGRL3, TRPC4, MALRD1, CD36, KDM4C, DYNC2H1, UBE2J1, PRR5, EIF3C, ZNF470, FILIP1, PGM1, POFUT2, FBXO10, NBEAL1, CHST8, DGKB, GLRA1, MCTP1, DNAH3, AMD1, ZNF681, INTS7, EPB41L4A, SHC2, MAML3, SLCO1A2, PIK3C2A, RABGAP1L, ZBBX, IYD, JAZF1, KCNJ3, F11, SORCS1, SMC5, SAAL1, DNMBP, PGPEP1L, NRXN3, GRIK4, PIF1, TMOD3, ADAMTS7, ZMYM2, TANGO6, NCAM2, TIPE3, COA6, STIM1, NF1, PDE3B, CCDC149, CPA6, RNF150, JMY, TAF1A, ITGA1, GLI3, ARHGAP5, TRIM4, PTPN13, PCGF3, SPACA1, BIRC6, SCPEP1, ARHGEF6, LPL, GRB2, VCPIP1, SFXN5, FMN1, ARHGAP15, IGF2R, RFC2, CCDC148, TENM2, TMEFF2, KCNIP1, ACTR2, URI1

Column: thnov12p0459s4.xlsx-Sheet1-Unnamed_82
Caption: Supplementary dataset 2  Click here for additional data file
Genes (320): NOTCH1, ABCA8, MADCAM1, CSH1, HSD17B7, ALG9, CYP2A7, DLEC1, SAMD9L, VPS13C, ROS1, GOLGA8M, CDH15, ARHGAP39, KCNK6, TRIM43B, TLR1, PRB3, ZDHHC11, CDH16, GRHL2, PRB4, TBC1D31, TPCN2, DBF4B, TTN, CASQ2, OCSTAMP, CEP170, UTP3, TMPRSS9, AGAP1, SLC10A5, SMG1, COL18A1, HLA-DQA2, MTUS1, GGT1, FLG, CEP250, CEP350, BUD13, FAXDC2, WWOX, CGRRF1, ORC3, CSNK1A1L, SYDE2, ELK3, DDIAS, ZNF716, TGFBI, MFN1, CBL, DSP, SIMC1, CAMSAP3, DNAH3, ZNF208, RECQL4, GOLGA8J, LRRC26, ZNF557, FAM3B, COL6A3, PDCL3, ABCA4, SGO2, CCDC85A, GZMH, KRTAP4-5, LRIT1, RBM24, OR2T2, SHC1, DRC12, AMOTL2, VWA1, VPS13A, BCL2, HIVEP1, LIMCH1, IGFN1, OR8H3, CD24, KRT6A, PSORS1C1, POTEH, PRAMEF1, NF1, RCAN3, CNTNAP3, DNAH8, KIF25, C16orf46, MYO19, FLT1, CATSPER1, HIC1, C1orf105, LAMA2, OR52A1, KRTAP5-8, MADD, ALDH3B2, GSTM5, ACAN, ABCC4, POFUT3, SHB, ESX1, TSPOAP1, AKAP13, GALNT15, ARRDC4, CELSR3, OR51F1, ANO4, LSG1, IL33R, IQCF6, RIMS2, DNAH17, TAF4B, MUC4, CFAP251, LPIN3, MUC6, MYO15A, POGLUT3, TPRX1, AKAP11, COL11A1, COX4I2, PTAFR, CCDC66, PTPN14, MBD4, APEX1, RAPGEF4, ADGRG2, MEGF6, WDR72, TP63, PCDHB5, PPIAL4G, VSIG10, RRBP1, HAVCR2, TEKT1, PRKG1, KSR2, MEP1B, ZNF835, COL20A1, ATG16L2, ZXDB, USP26, RNF213, ENTPD2, PUM3, IGFBP3, DNAH9, SACK1H, NTMT2, UBAP2, NPIPB6, CGREF1, PLXNC1, B4GALNT2, FCER1A, C10orf53, GGH, ACSM5, LDLRAD3, MRPL17, LPAR5, CCDC122, ARHGEF10L, PRAMEF2, KCNG4, NLGN4X, PTPRN2, NBPF10, TMEM117, HYAL1, ABCA13, SEC24A, SPAG8, ACTL7A, CCP110, COL4A1, ETFBKMT, LARP4, MUC5B, KRT75, CYP2B6, WNK1, PHYHD1, QRICH2, CR2, TRPM6, ALDH1L2, PCDHGA2, SORD, MANSC1, ADAMTSL1, RHAG, NUMA1, CFAP410, KIAA0825, ZNF492, DRC11, RAET1L, CDRT15, CLN3, LYVE1, FLNB, NFX1, GAGE2A, RIN3, MUC12, RGPD4, HUS1B, TACC2, KRT37, DEFA4, GLIS1, MYL3, PCDH17, GAA, CAPN10, VPS50, MUCL3, TSKU, SLCO2B1, ARAP2, ALPK1, KRT32, ARHGEF40, ATMIN, ADGRB2, IZUMO1R, RBMXL3, MET, DEFB129, MZF1, NIPSNAP3A, FHAD1, ZGRF1, CYLC1, PROX2, OR1L4, FAM186A, MKRN2, CLEC4M, MUC2, OXCT2, POC5, CCHCR1, MPP7, LALBA, WHAMM, PPFIBP1, IL36R, LIPM, MAN1B1, SWT1, DNAJC10, TCF19, DEFB126, CHSY1, SCUBE3, CNTN4, MRPL3, OSGIN1, DQX1, POLR2J2, KRTAP16-1, ZNF366, FARP2, CCDC180, LRP2, OTOP1, LTK, PABPC3, MAPK15, HMCN1, PCDHA9, SALL3, MDH1B, TARBP1, OR10G2, STEAP1B, SPATA21, NSD1, AHCTF1, IRX6, EPHA8, NBPF20, RP1L1, SSX5, TEX261, COL9A3, LRRIQ4, KRT31, SLC18A1, NRIP1, OR51A4, SIPA1L2, CLTCL1, WDR33, CYP4F2, VWA8, SUSD2, IFT122, ACSBG2, LMNB2, ABCC12, ATP1A4

Column: thnov12p0459s4.xlsx-Sheet1-Unnamed_93
Caption: Supplementary dataset 2  Click here for additional data file
Genes (322): RP1L1, MAN1B1, CASQ2, MBD4, CAPN10, LIAT1, ZNF366, GSTM5, FLNB, ARRDC4, TPCN2, MFN1, KMT2C, CLN3, LRIT1, AKAP13, ABCC4, MUC4, ARAP2, POC5, MRPL17, PTPRN2, RIN3, ANO4, ENTPD2, TGFBI, KRT32, FLT1, VSIG10, CFAP410, DRC12, NRIP1, ITIH2, ADGRG2, SHB, CCP110, TARBP1, ARHGEF40, CSNK1A1L, COL20A1, FCER1A, TTN, MEGF6, SLC10A5, TLR1, DEFB129, CCDC180, FAM186A, SLCO2B1, SWT1, OR8H3, LPIN3, ZNF83, USP26, RRBP1, DNAJC10, CLEC4M, IZUMO1R, MAPK15, MPP7, GALNT15, AKAP11, C10orf53, DNAH17, OR1L4, LYVE1, ROS1, MKRN2, POFUT3, OTOP1, ZNF492, LTK, CSH1, CAPN13, PDCL3, NAP1L2, WWOX, POTEG, GAA, TMEM117, KSR2, ATXN1, ATMIN, ATG16L2, IL36R, ACSBG2, HUS1B, TSKU, SEC23B, SYDE2, FHAD1, ORC3, COL11A1, HMCN1, AHCTF1, TSPOAP1, PTAFR, PSORS1C1, POGLUT3, FREM1, FAM3B, PROX2, LAMA2, HLA-DQA2, PCDHB5, CBL, POTEH, DNAH9, IQCF6, DSP, C16orf46, CELSR3, KRT6A, STEAP1B, LRRIQ4, TAF4B, ZGRF1, RIMS2, DEFB126, PRAMEF4, PUM3, LIMCH1, NPIPB6, RAPGEF4, PCDHA9, LSG1, DDIAS, RAET1L, AGAP1, SMG1, TEKT1, ZDHHC11, COL9A3, HIVEP1, CCDC66, SUSD2, MUCL3, RECQL4, SALL3, RBM24, CYP2B6, PIK3AP1, BAG3, DLEC1, MYL3, ARHGEF10L, LIPM, LARP4, TACC2, TEX261, RNF213, NF1, ZNF835, ACSM5, OR51F1, FARP2, TMPRSS9, SSX5, OSGIN1, SEC24A, LMNB2, CCDC85A, GRHL2, C1orf105, SIPA1L2, KRT75, MEP1B, SPAG8, APEX1, TBC1D31, NUMA1, KRT31, CYLC1, PRKG1, KRTAP16-1, ABCC12, VPS50, SGO2, PCDH17, WDR33, BCL2, RBMXL3, KIF25, UTP3, VWA1, ALG9, LALBA, DRC11, ARHGAP39, MPPED1, WHAMM, B4GALNT2, SACK1H, PLXNC1, KRTAP4-5, MYO15A, MADCAM1, SAMD9L, NBPF10, DBF4B, CHSY1, RGPD4, LRP2, IL33R, GZMH, PPFIBP1, ADAMTSL1, NFX1, DNAH8, KRTAP10-6, ZNF208, MADD, EPHA8, CDH16, TRIM43B, RHAG, ALDH3B2, DNAH3, PRH2, ACTL7A, MET, GLIS1, COL4A1, NLGN4X, OR52A1, ADGRB2, DSPP, CFAP251, VWA8, MANSC1, ATP1A4, ZXDB, DEFA4, KCNK6, ETFBKMT, COL18A1, HSD17B7, OCSTAMP, PCDHB10, TP63, ALPK1, CDH15, OR51A4, CEP170, PRAMEF1, ZNF678, CR2, CGREF1, MZF1, ABCA4, ELK3, RCAN3, MUC6, LDLRAD3, AMOTL2, LRRC26, DDX11, POLR2J2, VPS13C, FAXDC2, HAVCR2, WDR72, NOTCH1, CATSPER1, NTMT2, VPS13A, TET1, ZNF33A, IGFN1, PTPN14, CAMSAP3, IGFBP3, BUD13, SPATA21, TCF19, ACAN, ESX1, NSD1, IRX6, DQX1, MUC5B, MDH1B, IVL, TRPM6, ZNF557, WNK1, QRICH2, CEP250, SORD, PRB4, LPAR5, CDRT15, CGRRF1, CLTCL1, MRPL3, NBPF20, HYAL1, SLC18A1, SCUBE3, PCDHGA2, IFT122, CCHCR1, CYP2A7, HIC1, SHC1, GGH, KIAA0825, PHYHD1, ZNF716, PPIAL4G, CNTNAP3, CEP350, ABCA8, MTUS1, ALDH1L2, KRT37, CCDC122, COL6A3, GOLGA8M, MYO19, NIPSNAP3A, COX4I2

Column: thnov12p0459s2.xlsx-Table_S3-Unnamed_4
Caption: Supplementary table 1  Click here for additional data file
Genes (5): PTEN, PDGFA, CDKN2A, EGFR, PDGFRA

Column: thnov12p0459s2.xlsx-Table_S11-Unnamed_4
Caption: Supplementary table 1  Click here for additional data file
Genes (186): IL6, THPO, BMP10, LTB, CXCL3, CCL4L1, CXCL2, IFNW1, LIF, GDF10, BMP8B, IL32, IL11, EBI3, AREG, IFNL4, IL1A, GDF1, IL4, BMP6, IFNA2, CCL4, PF4V1, IL20, IFNA10, VSTM1, CXCL11, CER1, CD70, BMP2, CCL16, CKLF, IFNK, SLURP1, GREM2, CCL5, IL13, IL16, IFNA8, IL17C, TNFSF14, CMTM3, IL17D, CXCL1, MSTN, IFNL3, CCL8, CCL23, BMP8A, TNFSF9, CCL20, IL31, PPBP, GDF9, IL33, NODAL, IFNA6, NAMPT, CSF1, LEFTY1, CCL28, IL38, GDF6, IFNA16, IFNB1, CXCL16, IL34, GPR15LG, CMTM2, GDF2, IFNL1, LEFTY2, C1QTNF4, FASLG, CMTM8, TNFSF11, CCL25, BMP7, TSLP, TNFSF13, IL15, CCL24, IL3, CXCL9, PF4, IL7, IFNL2, IFNA4, TNFSF13B, BMP5, GRN, TNF, THNSL2, CXCL13, TNFSF12, IL25, IL36A, GDF7, OSM, BMP3, IL19, IL17B, IL23A, CCL3, IFNA14, IL37, MIF, TNFSF4, CCL2, FAM3B, SPP1, BMP15, CTF1, SCGB3A1, IFNE, CSF3, IL24, CXCL12, CXCL5, GPI, GREM1, CMTM7, IL12A, TAFA5, AIMP1, IL36RN, IL12B, CCL15, CMTM5, CCL22, TNFSF15, CCL26, IL2, TNFSF10, IFNA7, CCL18, TNFSF18, IL9, IFNA5, GDF15, CCL11, IFNG, LTA, FLT3LG, CX3CL1, TNFSF8, IL10, CCL7, BMP4, GDF11, IFNA17, XCL2, IL26, IL21, IFNA21, CCL21, CCL1, XCL1, IL17F, IL22, GDF3, IL5, CD40LG, IL27, CLCF1, CXCL10, IL18, IL40, CXCL6, CCL19, CSF2, GDF5, CCL27, CMTM1, IL36B, CXCL14, CCL17, BMP1, CCL14, IL17A, IL36G, CXCL8, IL1B, CCL3L1, MSMP, CCL13

Column: thnov12p0459s2.xlsx-Table_S12-Table_S12_Cytokines_with_over_5-fold_alteration_in_one_tumor_focus_vs_the_other_tumor_foci_from_the_same_mGBM_patient
Caption: Supplementary table 1  Click here for additional data file
Genes (77): IL11, BMP7, TNFSF10, CXCL10, LTB, EBI3, MSTN, IL33, CCL19, IL17D, IL6, TNFSF13, NODAL, FLT3LG, IL16, IL15, CMTM2, GREM1, GDF15, TNFSF13B, CCL26, CCL5, OSM, CMTM3, CMTM1, LEFTY2, SPP1, CXCL11, IL12A, CSF1, IL1B, CXCL14, TSLP, C1QTNF4, CMTM5, GDF9, NAMPT, CMTM8, TNFSF8, CXCL16, GPI, CCL3, CXCL5, CKLF, TNFSF12, CCL2, IL7, MIF, CTF1, CXCL3, GDF11, CMTM7, GRN, TNFSF4, IL1A, TNFSF14, CCL3L1, IL32, CXCL12, BMP4, CXCL9, BMP1, CXCL1, BMP8A, BMP6, AIMP1, THNSL2, CLCF1, CXCL2, IL34, IL18, BMP2, CCL4, IL23A, CX3CL1, LIF, BMP8B

Column: thnov12p0459s2.xlsx-Table_S12-Unnamed_7
Caption: Supplementary table 1  Click here for additional data file
Genes (118): CMTM8, CXCL11, TNFSF4, CXCL13, BMP5, SCGB3A1, LEFTY2, CMTM7, MIF, CXCL2, TNFSF14, THPO, EBI3, IL10, TNFSF10, IL17B, BMP7, IL26, IL33, CCL22, NAMPT, THNSL2, FLT3LG, VSTM1, CXCL8, BMP2, LTB, CCL8, IL27, MSTN, CKLF, CXCL14, IL7, CXCL1, IL1A, GDF10, CXCL16, GDF6, TNFSF8, LEFTY1, GREM2, GDF11, GDF15, CCL23, CTF1, IL23A, AREG, OSM, GDF9, CCL20, TNFSF13, CX3CL1, BMP6, IL18, AIMP1, TNFSF18, LIF, TNF, CCL17, CCL26, CXCL10, IL15, NODAL, CXCL9, CCL2, CXCL6, GDF5, IL17D, IL16, IL11, IL12A, CD70, IL24, TNFSF13B, BMP8A, CCL4, GDF7, LTA, FASLG, CCL5, BMP8B, CLCF1, CMTM5, XCL1, CCL19, SPP1, GRN, IL34, CXCL3, CCL25, CMTM3, IFNA2, GPI, IL1B, CCL7, CMTM1, CXCL12, BMP4, IL13, TNFSF9, CXCL5, BMP1, TSLP, GREM1, IL5, CCL3, CSF1, PF4, IL32, CMTM2, FAM3B, TNFSF12, IL6, C1QTNF4, PPBP, TNFSF15, CCL3L1, CCL28

Column: thnov12p0459s2.xlsx-Table_S12-Unnamed_11
Caption: Supplementary table 1  Click here for additional data file
Genes (97): GDF15, CMTM5, IL11, NODAL, LIF, CXCL6, GDF7, IL17D, CCL2, FLT3LG, GPI, IL32, CXCL12, CCL3L1, TNFSF10, IFNA5, CMTM8, TNFSF13B, CXCL10, TNFSF13, CCL4, CXCL1, CTF1, VSTM1, THPO, TNF, THNSL2, OSM, LEFTY1, GREM2, CCL22, CSF1, SPP1, IL18, BMP4, CXCL14, CXCL3, IL1A, NAMPT, IL34, TNFSF12, BMP2, CXCL8, SCGB3A1, GDF11, BMP8A, TNFSF4, GDF9, TNFSF18, CMTM7, BMP5, BMP6, BMP8B, CCL26, IL23A, CCL3, CX3CL1, TNFSF9, MSTN, IL16, CXCL16, GRN, CCL28, EBI3, CCL5, GDF5, CCL19, CMTM3, BMP7, IL33, TNFSF8, CXCL5, LTB, CLCF1, GDF6, TSLP, MIF, GREM1, CXCL11, IL13, BMP1, CXCL2, CCL8, C1QTNF4, IL7, CXCL9, IL1B, IL12A, LEFTY2, CMTM1, AIMP1, TNFSF15, CKLF, CMTM2, GDF10, AREG, IL15

Column: thnov12p0459s2.xlsx-Table_S19-Table_S19_70_genes_upregulated_in_both_LN18_cells_treated_with_LIF_CCL2_vs_Vehicle_and_Mesenchymal_vs_Non_Mesenchymal
Caption: Supplementary table 1  Click here for additional data file
Genes (10): ACP5, ANPEP, CCR1, CA9, ADAMTS1, CD37, AHNAK2, ABCC3, C1S, C2

Column: thnov12p0459s2.xlsx-Table_S19-Unnamed_1
Caption: Supplementary table 1  Click here for additional data file
Genes (10): CFB, COL5A2, COL13A1, COL1A2, COL5A1, CD4, CD52, COL3A1, CHI3L1, CFH

Column: thnov12p0459s2.xlsx-Table_S19-Unnamed_2
Caption: Supplementary table 1  Click here for additional data file
Genes (10): GLT8D2, FBLN1, FBN1, CTSS, FZD7, ECM1, EMILIN1, FGL2, COL6A2, COL6A3

Column: thnov12p0459s2.xlsx-Table_S19-Unnamed_3
Caption: Supplementary table 1  Click here for additional data file
Genes (10): ITGA5, KCNN4, LAMB1, ICAM1, ITGA3, MAPK13, MMP1, LTBP1, IL6, IL4R

Column: thnov12p0459s2.xlsx-Table_S19-Unnamed_4
Caption: Supplementary table 1  Click here for additional data file
Genes (10): PDIA5, PLCG2, MXRA8, NRP1, PLAU, OSMR, NFE2L3, PLAUR, P4HA2, PCOLCE

Column: thnov12p0459s2.xlsx-Table_S19-Unnamed_5
Caption: Supplementary table 1  Click here for additional data file
Genes (10): PROS1, POSTN, PTX3, SLC15A3, SLC16A3, SERPINH1, SCPEP1, SLC2A3, PTGS2, SEMA3A

Column: thnov12p0459s2.xlsx-Table_S19-Unnamed_6
Caption: Supplementary table 1  Click here for additional data file
Genes (10): TCIRG1, TNFSF10, STC1, SPAG4, TIMP1, TNFAIP3, SRPX2, TGFBI, STEAP3, TBXAS1
